Paper: PMC12519586
Gene lists read by software from the paper's tables and supplementary files (Rummagene). Names were converted to human gene symbols, whatever the organism studied; row order is not kept.

Column: IANN_A_2568725_SM5638.docx-2-Target
Genes (10): CD163, CD274, CD4, CD68, CD86, CD8A, IDO1, MRC1, PTPRC, VSIR
